Paper: PMC11445280
Gene lists read by software from the paper's tables and supplementary files (Rummagene). Names were converted to human gene symbols, whatever the organism studied; row order is not kept.

Column: 41418_2024_1324_MOESM1_ESM.docx-1-Gene_name
Genes (18): ACSL1, ACSL3, ACSL4, ACSL5, ATG5, ATG7, CP, LPCAT3, MAP1LC3B, MYC, SAT1, SLC3A2, SLC7A11, STEAP3, TFRC, TP53, VDAC3, ZNF706
